Source: Rummagene, which extracts columns of genes from supplementary tables. Genes are given as human symbols even where the study used another organism, and not in the table's order.

Genes (12): CASP1 CEACAM8 CIITA CST7 CXCL16 DEFA5 IL13 IL24 IL7 LILRB1 LTB SPA17
Column: v1.xml-Table_2-TABLE_2a_Genes_showing_significant_changes_in_expression_associated_with_AVP_treatment

Paper: PMC3086990
